Paper: PMC10284865
Source: Rummagene, which extracts columns of genes from supplementary tables. Genes are given as human symbols even where the study used another organism, and not in the table's order.

Column: 41598_2023_Article_37326.pdf-4-No; 41598_2023_Article_37326.pdf-17-No
Genes (10): ATP5PF, F10, F11, F12, F2, F3, F5, F7, F8, F9

Column: 41598_2023_Article_37326.pdf-10-No
Genes (8): ATP5PF, F10, F12, F2, F3, F7, F8, F9
